Paper: PMC5290269
Source: Rummagene, which extracts columns of genes from supplementary tables. Genes are given as human symbols even where the study used another organism, and not in the table's order.

Column: ncomms14290-s2.xlsx-THZ1_3h-Supplementary_Data_RNA-sequencing_of_Ly13_2_cells_treated_with_THZ1_for_3_h
Caption: Supplementary Data 1RNA-sequencing of Ly13.2 cells treated with THZ1 for 3 h
Genes (462): SLC35C1, ZNF778, IRX3, YAE1, GID4, E2F5, EOMES, EFNA4, PYCR3, CDKN1B, FGFR1, MUL1, TMEM169, GPM6B, MMAA, EHF, MMACHC, ZNF547, DRC5, C17orf100, ZSCAN23, SASH1, ZNF200, ZNF776, OSM, VPS18, RTL6, ZSWIM3, ZCCHC2, WNT9B, FDXACB1, DCLRE1B, ADAMTSL1, NIPAL4, TAF5, TMEM186, ZNF774, LIPT1, PDCD1LG2, INTS6, UBXN10, ZSWIM1, EBF1, PATZ1, PRMT6, TMEM60, TNFSF14, ZNF619, FAM222A, PIM1, RIOX1, CFL2, ZBTB14, VANGL1, GPR75, ZNF174, ZBTB24, TRIM11, ZBTB9, EPOR, NUDT18, RNF135, CARD6, TRIM68, ARMC7, PLEKHF1, TIGD7, ZNF175, CNTD1, MOCS3, PCDH18, RBM15B, IRF2BP1, CCR7, ZNF596, GTF2E1, AKAP3, MRM2, ZC2HC1C, CSTF1, FIZ1, WDR53, PAFAH2, RTP4, SMG9, C16orf54, RORC, JAGN1, CSTF2T, TUBD1, BRF2, ALX3, FN1, ZNF75A, TGIF2, SIRT4, WDR89, RAD52, TNFRSF1A, TMEM132D, SALL2, ZNF16, C7orf25, ZNF304, CISH, ELAC1, CMTR2, SLC46A1, CCR5, USP51, ZNF133, ZNF180, PRKAB1, GPANK1, SLITRK6, ZNF142, LAX1, WDCP, ASTE1, S1PR2, SFR1, ZBED5, MEOX1, TGFBI, ZNF45, FAAP24, CLDN23, TASL, ZNF627, ZKSCAN4, THPO, BCDIN3D, PNRC2, B3GALT6, ZNF586, ZNF561, ZC3H6, ZKSCAN2, ZNF594, DOLPP1, ZNF766, KRABD2, PAQR8, ACSBG2, RIBC2, REXO4, TINCR, ZFP37, SLC16A13, WEE1, ZNF34, ZNF764, CCNF, GFI1, ADM2, FKBPL, TSLP, ZNF554, EID2B, IL21R, CD274, LYSMD1, C21orf91, WNT7B, KCNJ8, ZNF155, WDR5B, PCF11, DOK1, BLOC1S3, INTS5, CSTF3, USP27X, HELQ, HPS6, USP2, RFX8, IFIT2, ZNF382, SOCS1, APOLD1, KCNE3, TMEM229B, RPUSD2, HOXB13, PPP1R10, FANCF, ZNF2, THNSL1, CHRNA10, ZNF250, F2RL3, DUSP4, IL10RA, E2F2, GLS2, PIP4P1, TIGD1, FSAF1, CEP19, AJUBA, ZNF19, TVP23A, RNF146, KBTBD7, GPR84, CBX2, ZBED8, NAT1, THAP2, ZNF202, ARL4C, CTU1, ZNF212, TOE1, C2orf42, METTL18, ZNF616, ZNF606, ZNF672, ZKSCAN5, SCAND3, FAM86B1, NIM1K, IRS1, DNAAF2, BOD1, DNAJC30, ZNF786, ZIC5, ZNF830, JMJD4, SFT2D3, NAIF1, ZFP42, IRF2BP2, ZNF689, MTRFR, ZFP90, PHF23, ZNF416, ZSCAN16, TMEM177, ZNF585B, TMEM79, UFSP1, RFXAP, ZNF48, TIGD6, SNED1, DUSP1, ORC5, UBOX5, DUSP6, IFT70A, ZNF436, DUS2, RPP25, ZNF79, MTERF2, ZNF792, HRH1, ZNF222, TIGD4, GPATCH1, E2F7, BFAR, RGS1, C5orf34, ZNF490, CLDN14, SLA, HOMEZ, MC1R, C19orf44, ZNF485, TIGD2, LRRC8E, RFWD3, TCEANC, NDP, HDHD3, ZNF763, FBXO48, C6orf47, ANKRD34A, LETM2, IP6K1, TRMT10C, FRAT1, ZNF181, DEPP1, TGIF1, ZSCAN26, BBS10, COA7, SOWAHC, ZNF790, FLRT3, NFE2, ZKSCAN3, SLC2A12, TIGD5, FASLG, MAP3K8, MIS12, TYW2, HS3ST3B1, ALKBH4, BDNF, C2orf72, CDC42EP2, PUS3, DISP2, PARS2, DDX20, RPP14, NAGS, CCDC142, JMJD6, IPCEF1, SP5, ZNF324B, ZNF189, ZNF583, DNAJC16, ZNF319, PEX12, ZC3H4, TMEM196, TNFRSF12A, ZNF658, CCL20, DOLK, LMOD1, KLHL26, EPM2AIP1, TEF, CCDC121, FJX1, FRAT2, PLCD4, DMRT3, LIAT1, OSGIN1, LIPT2, DORIP1, LNP1, HNRNPU, TIPE2, ZNF230, GPR132, PABIR1, GPR18, JRKL, ZNF526, KCNK15, KICS2, LCMT2, PRR3, MTHFSD, DDX28, PPP1R3D, SOX7, ZNF671, MISO1, FBXO32, TLR5, C1orf74, LINGO4, SLC22A3, DCP1B, ZNF7, FEM1A, RPP38, LDHAL6A, ZNF546, FBXO10, PXDC1, ABHD16B, HARBI1, MAP3K14, ZNF557, FADD, FRMD4B, SDHAF1, CETP, ERCC4, ZSCAN20, CCDC71, ZNF613, ZNF396, HES1, PDE4B, ARHGAP25, SMG8, MAP10, SLC25A19, ZNF8, ZFP62, MTFR2, DMRT2, E2F8, BBS12, KDM4D, PLPP6, ZBTB48, EPHA4, TOMM40L, ITPRIPL1, HSD17B1, ZBTB32, SLCO2A1, STPG1, DDIT3, ZNF747, RPL36A, ZNF564, CCDC51, ZFP92, ZNF225, NFKBIE, ZNF425, FAM194C, RGS3, KDM8, RHOV, STAMBPL1, ETFBKMT, MTRES1, CHRM5, SURF6, SETD1B, ZNF691, ZBED8L, SENP8, NFKBIL1, ETAA1, RHOU, IQCC, OXSM, RAB3A, TBC1D30, KRCC1, ATRIP, MED9, TEX19, IRF1, SPRY1, MOB3A, ZBTB42, TUBB1, GDPGP1, HPDL, CCR1, HLX, GEMIN6, ZC3H10, ZNF696, ITPKC, ZNF232, GIMAP2

Column: ncomms14290-s2.xlsx-THZ1_6h-Supplementary_Data_RNA-sequencing_of_Ly13_2_cells_treated_with_THZ1_for_6_h
Caption: Supplementary Data 1RNA-sequencing of Ly13.2 cells treated with THZ1 for 3 h
Genes (1530): EIF2B4, HOXD8, POGK, RAB3A, ARHGEF19, ZNF576, TCEANC, ZNF16, ZNF71, CYP2U1, SGF29, FAM110B, EXO1, TRIM27, OVGP1, PFKFB3, FZD1, DHX32, TLE3, GAS1, ZNF41, HRH1, VIPAS39, SLC27A2, TEFM, DTX1, HROB, RIOK2, BBS12, FOSL2, FAM222A, ZNF778, POLR1B, HYAL2, MRPL45, SH3TC1, IKZF4, GPM6B, RAB35, EBF1, MYB, HNF1A, CHAC2, RSL1D1, ZNF671, TBC1D2, ARMC7, GEMIN2, GINS3, ZC2HC1C, TASL, ZNF786, ZC3H10, SPATA7, ZNF160, USP27X, PTCH1, PLEKHO1, PGRMC2, ZNF8, HINFP, AXIN1, ZNF687, IL21, BBS10, ZNF583, ZNF14, LSM10, C16orf54, POLM, C17orf100, TRIM11, ZER1, TMEM169, CLIC5, ARHGAP30, LYRM2, DNAJA3, NFE2, HGH1, HERPUD1, POC5, ZNF740, METTL18, ZNF777, L3HYPDH, CITED2, STC2, RETREG2, CCDC117, DUSP5, ZBTB49, TSLP, ZNF584, GAS2L1, SURF2, RNF146, C7orf25, C15orf62, MGAT2, MTF1, PET117, TRIM24, ZNF426, TASOR, CETP, RFESD, IQCC, ZNF283, TICRR, NDUFAF4, PAQR8, ABI3, RABIF, PLK4, WAC, ZC3H6, POLR1C, ZNF28, FIZ1, CBX2, SAP130, EFNA4, ZNF134, ZCCHC2, KRCC1, RRS1, EXOSC4, ZBED8L, TNFRSF1A, ZNRF3, ORC1, PPP1R8, SYS1, CBLL1, FBXO38, DCBLD2, NR2F6, TOMM40L, ZNF549, B3GALT6, GEMIN4, ARHGEF39, PRR5, MTNAP1, WDR81, E2F8, SLA, APOLD1, EXOSC9, IDI2, EXOSC3, GPR18, GIMAP6, HARBI1, KANK1, TMEM250, TLR4, CARD10, FOXJ2, HEATR6, HECW2, JAKMIP1, PHF5A, CCDC121, KBTBD3, CLP1, LAIR1, ZNF317, TTF1, TTLL4, VDR, LRIF1, RTN4IP1, CLDN14, COG8, PTPN9, TOP3A, ABHD15, PRIM1, MRPS18A, PRDM4, LRFN1, CDKN2AIP, EDEM3, FTSJ3, METTL6, BAZ1A, MIEF2, EBLN2, KLF2, SIRAL1, LYSET, C19orf44, ZNF564, ADPRM, CSF2, RIOK1, TBX3, IL21R, MED29, SASH1, RORC, SAC3D1, ATOSB, TLR1, LYSMD3, PRMT2IP, IFIT3, TP53RK, ZNF75A, DLGAP4, TMEM60, STX11, NOD2, DCP1B, EBAG9, MANEAL, XAF1, PAK6, UTP14C, FRAT1, BTN2A1, ZNF775, ANKRD54, MON1A, HMGXB4, CTTNBP2NL, ALKBH3, SOX7, C8orf58, TRIM38, UBTF, CCR5, PI4KB, USP38, ZNF382, ZKSCAN5, TANGO6, DUS2, INKA1, CYP1A1, TNS4, EPHA4, TSEN2, CBX6, ZSCAN26, RPP14, CCDC12, ZFP69B, FRAT2, RMND1, RRP7A, ZNF304, VPS72, TIPIN, MALSU1, TAS2R4, ZIC5, STAMBPL1, TIMM9, AP4B1, AUNIP, ZNF425, ZNF629, UQCC4, THAP10, ARMC6, MTHFSD, FOXO3B, EID2, ADM2, ZFP37, PRKAB1, YJU2, YDJC, ZNF594, NIM1K, RHOG, NRROS, LDHAL6A, IFNLR1, ZNF497, BRIX1, TRIB3, ARID5A, ZNF747, RAD52, SENP2, FLRT3, TTC9C, RARS1, CCR6, SLC35C1, ADPRS, SUV39H1, EI24, DDX20, CDK7, AP4M1, ZNF547, NKIRAS2, LTBP1, DOLPP1, ZNF614, BRMS1, BATF2, DUSP19, ZBED8, CLDN23, FRMD4B, TBC1D25, PAK1IP1, DPF2, PTRH2, ZNF250, SLC38A7, CYP2R1, TIGD5, NXT1, FBXL5, RNF145, E2F2, THAP2, TMEM138, RTL6, DDIT3, TESPA1, PSD4, TNS3, NLRP3, DTX3L, PTPN6, KLF11, PLA2G15, RP9, PDCD1LG2, GNB1L, SIAH2, XBP1, TTI1, ZNF35, CHST10, SETD1B, DCAF12, ZNF561, ZNF273, ZNF391, COG2, MRPL27, DAB2IP, EEF2KMT, CHCHD4, ZNF398, CD2, RCSD1, ZNF449, CHST2, TRMT6, TRMU, GOLPH3L, RPL36A, EIF1AD, NOL6, MMAA, DUSP4, SLC16A6, GPR84, MTG2, SEPHS2, PEX16, HIRA, METTL1, UTP14A, SLC45A4, RAB20, FGD3, BMAL1, ZFHX2, CCDC71, GID4, LETM2, TRIM16, RNF41, RARA, PXDC1, TNFSF10, PRMT6, CNST, CCDC97, TMEM200A, MAK16, AMIGO1, MRFAP1L1, GPR183, ANKRD40, PLEKHH3, JMJD4, CTU1, ITK, SPRY1, MTFR2, TMEM229B, WHAMM, MIER2, TFIP11, DSE, TNFRSF1B, ANKRD16, XKR8, MFSD2A, RFWD3, MCM10, PPP1R3F, MLX, PRUNE1, ZNF823, FAM78A, TULP3, CDC25A, TGS1, TRIM26, INTS12, PIGC, C10orf88, PUDP, ESS2, ELAC1, ZNF169, GRWD1, ZSCAN16, DNAJC16, CHRM5, MCAT, BOLA1, NAIF1, VMA12, TXLNA, UTP23, METTL2B, ARHGAP31, ULBP3, OSGIN1, SLC16A9, ZNF597, ATXN7L2, TMEM223, HSH2D, RNF40, FUT7, CHTF8, NSRP1, ENTR1, MRPL10, ZNF611, DNAJB12, C3orf49, IRF2BP2, CLRN3, MMACHC, RHEBL1, SRRD, APOL2, RHOH, PRDM11, SDHAF1, PYM1, UCK1, HPDL, ZBTB32, RNF19B, NECTIN1, SLC35F6, POLR1E, BEST3, MKRN3, IRX3, ADPRH, ETV7, BCDIN3D, TLK2, MED17, FOXK1, APBA1, IFFO2, TRAIP, RNF144B, ZNF839, TADA1, RTKN, ZNF790, EOLA1, MTFMT, PDRG1, PMS2, CSRNP1, ALDH1B1, KNSTRN, APOL3, SLC22A3, BRPF1, ZSCAN32, OTUB2, ZNF7, DTL, ZNF45, NIPAL4, MOB3A, FAM111B, TLCD3A, CYREN, ASB13, ZNF606, IP6K1, NUAK2, ZBTB48, DNAJC17, FBXO31, TAF5, SLC2A6, FRMD8, RHOBTB2, POLR3A, TRIM65, GPR171, DUSP7, ZSCAN31, MSANTD4, RPP38, TOR1A, ETS2, EEPD1, KCTD11, FBXL12, RPUSD1, PIK3R1, CCDC174, CD93, DCLRE1A, PSKH1, KDM2B, TMEM185B, SAV1, MSRB1, ERCC4, LDLR, DYRK3, OXSM, GNE, KLHL21, S1PR1, ZNF490, ICAM1, TBC1D30, IFIT2, CCNE1, ZNF143, PHF23, EOMES, MTRES1, RIMOC1, LONRF1, MTFP1, RGP1, TEAD4, TEDC1, MIEF1, ZNF746, BRF2, ADORA2B, WDR25, RHOV, TRMT10C, ZFPL1, ZSCAN21, CCDC102A, WNT11, FBXO42, HDX, IL4R, COP1, SLC38A2, IFIT5, RNF26, ANKLE1, MRPS18B, BEGAIN, LNP1, KRI1, ZNF764, NCOA5, ZNF180, TAB1, UBIAD1, NME6, GZF1, ZNF669, XYLT2, MEX3A, ZNF318, TTLL11, FDX2, DBR1, CSTF3, GPANK1, SMAD4, TIGD2, KLHL26, PLPP6, TRMT5, TMEM203, TMEM70, RXYLT1, NUP62, LIAT1, BRF1, C5orf34, RPP25L, SIM1, DHX36, ZNF567, SLC9A2, CCDC32, WDR89, FBXO32, CREB3L3, SH3BP5L, NTMT1, PPP1R3D, GOLPH3, MAGEF1, RUMY1, CASKIN2, DOLK, MRPS31, MAP3K14, DHODH, ARHGAP27, AKIRIN2, WDR73, YAE1, WBP1L, SMIM12, HARS2, VANGL1, TFAP4, POLR3D, ZNF140, TRIP6, ZNF443, EVA1C, DTX2, ACTR8, CDPF1, HELZ2, RAB36, MATCAP2, TTLL6, KL, IL22RA1, ZSCAN20, MEPCE, RFX8, MRPS12, UBXN10, CSF1, UBOX5, ZBED5, NIFK, TOMM20L, QRICH1, TVP23A, APPBP2, SELPLG, TNFRSF17, DGCR2, SMIM3, MRPS26, RNF220, ZNF100, FAM86B1, KRT80, HOMEZ, QNG1, KDM8, ZSCAN23, ESRRA, OSM, FAM110A, COMMD5, KHK, SASH3, ZNF774, ZNF189, PRR19, PRR29, IWS1, GRB10, IGDCC4, NKAPD1, ZBTB7C, SLC35B3, C3orf38, RGS1, CBR3, FKBP15, CNIH3, FBH1, LCP2, ADCK2, PEX14, RNF34, FKBPL, TGIF2, ZC3H4, CX3CR1, CREB1, MRTFA, PPRC1, FARSA, CCDC51, C19orf47, KLHL22, TLR10, ZNF181, ZBTB42, RNF25, TGIF1, TIPE2, TNFRSF8, ZNF696, TECPR2, NINJ1, VPS18, PEX6, CIITA, KEAP1, CDT1, SLC38A12, FANCE, ZSCAN25, ZKSCAN3, C14orf119, TMEM68, PPP4R3A, GORAB, COL4A2, TSACC, ZBTB9, SPHK2, PIM1, ZCCHC8, MED11, ZNF146, NMNAT1, FAHD1, TRIM21, TFEB, S1PR2, SLC16A14, PTHLH, KLHDC8B, RPAP1, NSD1, ZFP64, ZNF524, MRPL58, THUMPD3, HJURP, UTP18, ZNF526, PRR3, TNFSF14, CUTC, ZNF410, BAMBI, RAB3IL1, HAUS8, RBM38, ZNF792, NFX1, SLC2A1, ERF, TOP3B, MYPOP, PRCC, KDM4D, EHF, SP5, TCP10L, TMEM79, POLR3C, GTF2E1, SMG8, BFAR, DENND6A, EPC1, C3AR1, ZNF776, ZNF311, PREB, MUL1, ZBTB14, OASL, POLA2, CCDC86, ABT1, CPTP, ANKEF1, GABPB1, RSRC2, ZFAND5, GBGT1, FRS3, ZNF799, PHF13, TNFAIP1, RAB33A, POLD3, SLAMF8, ASB8, PRRX2, MINAR1, KLHL42, MRPL12, HNF4G, KLHL1, R3HCC1, POLR1G, TRIM35, IRF2BP1, RBM5, USP42, C2orf15, BDNF, F2RL3, KHNYN, PAF1, HSPBAP1, SNAP47, ZNF627, LEMD2, NGDN, PATZ1, TGFBI, GOLGA5, GEMIN6, THEM6, PUS3, ZBTB12, CCDC127, URB2, WNT7B, ZNF770, TMEM140, GPR39, HPS6, NOA1, MAP3K8, CEP19, SH2D3C, METTL2A, PELO, COLEC12, MRM3, USP2, MYNN, TMEM127, FAXC, ZNF563, COA7, PCDH18, RETREG3, RNF214, ORAI1, ZNF845, CRK, EPOR, ZNF440, MYPN, CHTOP, ARV1, AFG2B, ZNF579, HES1, LIPT1, GPRIN1, DCUN1D5, DDX59, ATRIP, FLI1, ETAA1, ZNF689, TMEM177, PEX12, ZNF414, ZNF101, TIMM21, MAPK7, MAP3K11, GPATCH1, RFXAP, CNTD1, CMKLR1, SDE2, RBM23, DIXDC1, ZNF653, ZSWIM4, TM2D2, DDX55, MTCL2, RGS19, HYLS1, TEF, ASB6, DNAAF2, DNAJB9, TEX19, FOXRED2, SLC19A1, EFNA1, ZNF473, MAP1A, SIMC1, CD274, IMP3, ZNF585B, SEC22A, OSGEPL1, WEE1, GNA11, ASB2, WDR33, KCNK13, ZIK1, MOCS3, CDCP1, ZNF581, KNOP1, KCTD1, GOPC, SCAF1, TERF2, INTS13, STON1, PCIF1, PDGFA, RASSF5, MESP1, EGLN1, ZNF766, PWP2, INTS15, MPHOSPH10, C8orf76, JRKL, ZNF496, DUSP16, ZBED2, PYCR3, GEMIN5, ADAMTS15, ITPKC, MED8, ARL14EP, ZFP62, DNTTIP1, DUSP6, ZNFX1, C12orf43, DPH2, CHMP7, BTBD8, SMARCAL1, METTL13, PRICKLE3, FEM1A, LIPE, FERRY3, SLC66A1, BCORL1, PHLDB3, CYP1B1, DOK2, ADGRA3, TICAM1, PALB2, LIN37, SLC35E4, ZNF624, ASTE1, METTL5, UBE2J2, ZCCHC14, ZNF691, DSG4, TRMO, MRPL46, NUDT6, DDIT4, TRMT44, GNL3, ZFP92, TBP, ALKBH1, TUT1, CXCR3, PEX11A, ZNF174, SFR1, WDR53, CSTF2T, ZNF639, EMILIN2, JAGN1, UTP3, ZNF274, IL10RA, CGAS, ZNF266, TMEM41A, SPOUT1, RBM15B, EMG1, LENG1, ZNF585A, RELB, NAB2, JMJD6, PAQR7, SURF6, STOML1, FBXL14, ATG101, TUBD1, ZNF175, LTBR, SPSB1, SLC27A4, RITA1, UBL4A, TRIM47, FJX1, DBP, ZNF416, MBLAC2, AHDC1, ZNF322, TRIM68, PHF12, EEF1AKMT3, HS3ST1, BRD3, SPATA2L, ABRAXAS2, CCM2, CHRNA10, CD207, ZNF263, GIN1, ZNF200, AKNA, RABGGTB, ATG4D, CTDP1, LRFN3, ASF1A, IRS1, SIN3A, NDP, TYSND1, BCL3, MAP2K7, IRAG1, ZDHHC5, GPR68, CCNF, UTP15, KCNJ8, CENPB, MID1IP1, CDC42EP4, KCTD21, ZNF197, ARHGEF2, CCR1, CSK, TMEM132D, MRPS2, ZNF48, PABIR1, AKAP3, C15orf61, TCHP, PHOSPHO2, NLRX1, NUDT19, S1PR3, DHX37, SCYL3, INTS5, BAK1, DAPK3, NR1H3, PDIK1L, QRSL1, ZNF436, ZNF658, ETFBKMT, ZNF821, MCTS2, BET1L, TBC1D10B, STK17B, CYTIP, USP51, SLC20A2, TRMT1L, CMTR2, HCN1, TRIB1, DIABLO, PTPN7, JADE2, IPCEF1, GRAP, WDR82, TOR4A, FDXACB1, NAT1, KMT5C, GPATCH3, NOL11, ZNF74, GFI1, DNAJB1, DHRS13, LRRC61, SH3PXD2B, DCLRE1B, LIPT2, GTPBP2, UMPS, SLC29A3, ALKBH2, ZNF225, DEDD2, ZNF510, TAF6L, ARID3A, FAAP24, PPP1R10, TMEM186, CHMP6, PLCD4, RPF2, CENPL, LINGO4, TMEM196, OLFM4, POLR1A, GIMAP2, CDC42EP2, KBTBD7, MRM1, PCF11, ZNF133, MRPL17, JCAD, VILL, SEMA4B, GPR75, E2F5, KICS2, MAP1S, TCEANC2, ZC3HC1, LIN7B, SLC2A12, ZNF485, TSKU, BCL7B, ZNF362, HS6ST1, TRIM4, STARD13, MEF2C, BOD1, ZNF221, MRPL36, RTP4, RNF135, SLAIN1, RNF122, SETMAR, ZNF282, TTC4, RFX1, SLC1A5, LEMD3, JAKMIP2, RRP8, ARL4C, OR51E2, POLR3B, TRIP11, ZNF79, THAP3, KBTBD4, HELQ, INPP1, WDCP, RHBDF2, MARCHF9, TSTD2, MFAP1, SIRT4, PRPF4, ZMYND8, DUSP1, CDKN2C, PTCHD4, TBC1D10A, POLR3H, AMBRA1, LRTM2, RIN1, UBE2O, TRIM32, RGS3, NOP2, LDLRAP1, LAX1, NFKBIE, IRF4, C11orf24, IL1R1, IFIT1, MAD2L1BP, TRAPPC12, PLEKHF1, RPUSD2, CDC42EP1, ZNF319, RASSF7, TXNDC11, DHRS7B, AURKA, HMCN1, CDCA4, PDCD2L, CEBPB, ZNF155, UTP25, VPS33B, LTV1, SLC30A4, ZC3H12D, WNT5B, ZNF142, AEN, DPH5, ZNF641, SNIP1, MTRFR, ALX3, SRCAP, IGHMBP2, BYSL, ZNF302, ABL2, MC1R, PGBD3, JOSD1, NAV2, PLCH1, HDHD3, RELA, ZNF408, ZBTB24, PREX1, ZNF184, ZNF586, TRIM8, CDC6, TIMM22, SPRYD4, REXO4, C12orf60, ZNF222, MPV17L2, NLE1, DHX34, MIOS, HLX, BNIP1, CSTF1, SRXN1, ISCA2, TLNRD1, SLC43A2, TIGD6, PIP4P1, MND1, IL17RB, MLKL, CDR2L, ARF6, THAP7, RPP40, SLC26A2, ORC5, RIBC2, RBM34, MRPL2, BMF, MAU2, ZNF441, ZNF212, ZNF202, CANT1, ZNF554, CD69, RGS2, ROR2, ISG20L2, FANCF, ITPRIPL1, PGBD5, KAT5, KCNK5, C2orf42, PDE4B, PMM2, PNRC2, NEIL3, RAB40C, CISH, DYRK1B, GPR132, FRMD6, ASPHD2, TYW2, FAM120C, RGL1, SLC5A10, TINCR, WAPL, IL7R, MED19, TMEM115, GMEB1, TRMT61B, NR2C2AP, QTRT2, SMG9, CCDC137, MVK, SMARCAD1, ATF3, TACO1, TIGD7, RWDD2A, C21orf91, SEMA4C, ZNF2, PMEPA1, RHOU, ZFP69, AIMP2, AJUBA, NAGS, IL17RA, ZNF622, CDR2, GTF3C5, AVPI1, HTR6, PARS2, ZNF613, NR1D1, FBXO10, FADD, LCN10, WNT9B, BCAR3, SH2D4A, ZFP42, NUFIP1, TRAF4, LCMT2, BICRAL, THAP4, NOP16, TLDC2, PPCDC, NUMBL, MIS12, C1orf74, SPMIP4, MYC, C18orf21, AP5S1, LIMK2, SETX, PHRF1, FGFR1, RBM7, ZKSCAN2, HOXB13, RIOX1, DIPK1C, NCDN, TNFRSF12A, AAR2, BAG3, ZNF557, IPO13, PAK4, MRM2, TTK, THNSL1, SLC25A19, GPR55, CBX8, THEMIS2, OBI1, HVCN1, RMI1, HPS5, ZNF19, DHRS9, GDPGP1, RFX2, RAB3D, LIAS, DNAJB5, GPR65, CCR9, ARHGAP25, WDR75, NIPAL1, ASB7, FAM161B, CAMSAP2, EXTL3, RUMY4, GRAMD1A, STPG1, ZNF57, SACK1G, RRP36, ZSCAN5A, SPRYD3, KCNE3, TTI2, ZNF230, THBD, PIK3R4, APEX2, RGS14, MISO1, THPO, NIF3L1, POLL, TIRAP, ZKSCAN4, HS3ST3B1, FASLG, FLAD1, GTPBP10, MSC, RUNX3, ABHD17C, NFKBIL1, ZNF287, TOE1, CARD6, METRNL, AARS2, ZSWIM3, IL16, ICAM2, SLC6A9, F8A1, LRRC8E, YTHDF2, TEDC2, ZNF324B, GBP3, TBL2, MED9, TRAF3IP2, FSAF1, NUDT18, ZNF619, GEMIN7, RRP1, GPATCH4, BCAR1, KDM4A, LAMA3, BORCS6, ECE2, CEBPZ, SH2D2A, CCR7, SART3, SESN2, ALKBH4, NDC80, FASTKD4, RPP25, FAM124B, DNAJC14, SAP30L, TRAFD1, HCCS, ZNF672, THAP11, INHBE, DMRT2, DOK1, ZNF439, SALL2, CAD, CPT2, PAFAH2, DMRT3
